Source: Rummagene, which extracts columns of genes from supplementary tables. Genes are given as human symbols even where the study used another organism, and not in the table's order.

Genes (20): CBX7 CXCR4 CDKN1B FOSB BCAP31 GRK5 BRMS1 KDSR CYBA ASB1 GATA2 FGFR2 ATP6V1B2 ATP6V1F CD2 CSTB CTSD CBX1 CCRL2 FOXD1
Column: 1479-7364-3-3-221-S10.PDF-2-ARL7
Caption: genes that were differentially expressed between cases and controls in aorta (see Additional files **10**)  Additional file 10CAD candidate genes identified by the 'genomic convergence' approach. A previously published study of gene expression signatures from human aortas identified 229 genes that are differentially expressed in aortas with and without atherosclerosis [34]. Based on the score distribution of our prediction, we chose a stringent threshold (0.99) to reduce the number of predicted USF1 target genes to be used as candidate genes for further analysis to 5,801. By combining our predicted USF1 candidate genes with the published expression result, we identified 87 USF1 target genes that were differentially expressed between cases and controls in the aorta. The prediction score of each USF1-BS within these genes can be found in Additional file 3  Click here for file

Genes (24): SH2B3 HOXB7 HOXA4 HLA-DRA IL10RA HOXB2 LAPTM5 HLA-DMA KCNN4 LSP1 HCLS1 HSPA6 IFI30 LDOC1 LHFPL2 H1-10 HLA-DRB1 LTA SUSD6 KCNAB2 HADH HLA-DMB LPXN ITPR2
Column: 1479-7364-3-3-221-S10.PDF-3-GRN

Genes (23): SLC16A3 RGS1 PPP1R12B RYK SKAP2 MAP4 RUNX1 SLA MAPK13 RGS19 NR4A2 SLC9A6 PSMB10 SCARB1 PFN2 MAPKAPK3 ATXN1 PDXK MMP9 SGCE RIMS3 PBXIP1 MPP1
Column: 1479-7364-3-3-221-S10.PDF-4-LYL1

Genes (11): TLR1 SVIL TACC2 TAF10 USP12 TP53BP2 TAPBP TNFRSF1B WFS1 TCIRG1 TOM1
Column: 1479-7364-3-3-221-S10.PDF-5-SPINT2

Genes (13): PUSL1 ATAD3A ATAD3B SLC35E2B GNB1 SDF4 DVL1 MRPL20 HES4 CDK11A AURKAIP1 TNFRSF18 B3GALT6
Column: 1479-7364-3-3-221-S3.PDF-0-Unnamed_1
Caption: We obtained DNA sequences from 5 kb upstream regions of the TSSs of 2**3**  Additional file 3Predicted USF1-BSs and associated target genes in the human genome. The optimal prediction model was applied to the 5 kb regions upstream of the TSSs of 23,105 RefSeq mRNAs. 9.721 genes with 24,010 USF1-BSs are predicted to be the targets of USF1   Click here for file

Genes (9): WRAP73 ARHGEF16 ACTRT2 TNFRSF14 SKI TP73 PEX10 RER1 PANK4
Column: 1479-7364-3-3-221-S3.PDF-1-GNB1

Genes (14): NPHP4 CHD5 ACOT7 PER3 DNAJC11 ESPN DFFB TNFRSF25 KCNAB2 TNFRSF9 AJAP1 PHF13 ICMT ZBTB48
Column: 1479-7364-3-3-221-S3.PDF-2-DFFB

Genes (21): DFFA CA6 SRM CORT UBIAD1 CLSTN1 UBE4B ENO1 KIF1B FBXO2 FBXO44 CTNNBIP1 PARK7 GPR157 RERE MTOR AGTRAP CLCN6 MAD2L2 NMNAT1 EXOSC10
Column: 1479-7364-3-3-221-S3.PDF-3-TNFRSF9

Genes (16): TNFRSF1B NPPB CELA2B CLCN6 EFHD2 ARHGEF19 EPHA2 CASP9 CLCNKB MFN2 CLCNKA ZBTB17 MTHFR DHRS3 PRDM2 PDPN
Column: 1479-7364-3-3-221-S3.PDF-4-CLCN6

Genes (20): CDC42 ALPL WNT4 PADI4 SLC66A1 USP48 ATP13A2 ALDH4A1 HTR6 PADI1 FAM43B UBXN10 PLA2G2D AKR7A2 EMC1 RCC2 NBL1 EPHA8 HP1BP3 AKR7A3
Column: 1479-7364-3-3-221-S3.PDF-5-HSA9947

Genes (26): TCEA3 C1QC FUCA1 GRHL3 NIPAL3 IFNLR1 ELOA CLIC4 HTR1D EPHA8 HMGCL HNRNPR ID3 SRSF10 E2F2 KDM1A PITHD1 RPL11 C1QA PNRC2 RCAN3 ZNF436 LUZP1 GALE ASAP3 SRRM1
Column: 1479-7364-3-3-221-S3.PDF-6-EPHA8

Genes (17): ZNF593 LIN28A MAN1C1 RHD PAFAH2 UBXN11 RUNX3 SH3BGRL3 CD52 HMGN2 SELENON RHCE DHDDS CRYBG2 STMN1 TRIM63 RPS6KA1
Column: 1479-7364-3-3-221-S3.PDF-7-CLIC4

Genes (16): ATP5IF1 WASF2 SLC9A1 NUDC RPA2 ZDHHC18 ARID1A NR0B2 PPP1R8 WDTC1 THEMIS2 TENT5B FCN3 SMPDL3B STX12 GPR3
Column: 1479-7364-3-3-221-S3.PDF-8-RPS6KA1

Genes (22): ADGRB2 EPB41 KHDRBS1 TAF12 SESN2 RCC1 ZCCHC17 HCRTR1 GMEB1 FABP3 PTP4A2 YTHDF2 SNRNP40 TRNAU1AP SERINC2 PUM1 SPOCD1 PTPRU COL16A1 LAPTM5 SRSF4 MECR
Column: 1479-7364-3-3-221-S3.PDF-9-SESN2

Genes (16): IQCC TSLIG1 GJA4 AK2 LCK EIF3I TMEM234 HPCA HDAC1 YARS1 PHC2 ZSCAN20 RNF19B TSSK3 RBBP4 FNDC5
Column: 1479-7364-3-3-221-S3.PDF-10-MGC1203

Genes (14): PSMB2 DNALI1 TFAP2E TRAPPC3 CDCA8 AGO4 AGO1 SFPQ CLSPN AGO3 MRPS15 ZMYM6 ZMYM4 THRAP3
Column: 1479-7364-3-3-221-S3.PDF-11-LOC113444

Genes (14): BMP8B MACF1 MTF1 POU3F1 RRAGC BMP8A SF3A3 MYCBP CDCA8 HPCAL4 PABPC4 OXCT2 UTP11 HEYL
Column: 1479-7364-3-3-221-S3.PDF-12-CDCA8

Genes (19): ERMAP YBX1 PPIH RIMS3 P3H1 FOXJ3 NFYC RLF EDN2 PPT1 KCNQ4 CAP1 CITED4 SLC2A1 MYCL ZMYND12 HIVEP3 TRIT1 ZMPSTE24
Column: 1479-7364-3-3-221-S3.PDF-13-BMP8B

Genes (18): ST3GAL3 SLC6A9 ATP6V0B RPS8 UROD B4GALT2 PTPRF TESK2 KIF2C EBNA1BP2 SZT2 ELOVL1 DMAP1 EIF2B3 KDM4A IPO13 HYI MUTYH
Column: 1479-7364-3-3-221-S3.PDF-14-FLJ32000

Genes (21): MAST2 UQCRH PDZK1IP1 RAB3B OSBPL9 RNF11 LRRC41 CYP4X1 CDKN2C NASP TXNDC12 MOB3C NRDC FAF1 FOXE3 RAD54L PIK3R3 NSUN4 ATPAF1 MKNK1 EPS15
Column: 1479-7364-3-3-221-S3.PDF-15-AKR1A1

Genes (14): IFT25 MRPL37 DIO1 SCP2 DAB1 PODN SSBP3 LRP8 TXNDC12 ZFYVE9 DHCR24 GLIS1 BSND OMA1
Column: 1479-7364-3-3-221-S3.PDF-16-TLP19

Genes (17): JAK1 CYP2J2 SERBP1 JUN PATJ GADD45A ALG6 ATG4C MIER1 SLC35D1 SRSF11 ROR1 HOOK1 USP1 AK3 PDE4B NFIA
Column: 1479-7364-3-3-221-S3.PDF-17-MPRP-1

Genes (26): MCOLN3 AK5 USP33 CCN1 IFI44 DNAI3 FUBP1 C1orf52 CLCA4 SSX2IP IFI44L FPGT PRKACB GNG5 ST6GALNAC3 ADGRL2 ST6GALNAC5 SH3GLB1 PTGER3 HS2ST1 CLCA2 ZZZ3 NEXN ACADM NEGR1 SPATA1
Column: 1479-7364-3-3-221-S3.PDF-18-CTH

Genes (23): ARHGAP29 GLMN LMO4 GBP4 PKN2 CNN3 GCLM MTF2 LRRC8C BRDT TMED5 CDC7 GBP1 KYAT3 BARHL2 RWDD3 TGFBR3 PTBP2 GBP5 LRRC8D BCAR3 LRRC8B GBP2
Column: 1479-7364-3-3-221-S3.PDF-19-SEPT15

Genes (18): STXBP3 ELAPOR1 SLC35A3 PLPPR4 PSRC1 TMEM167B VCAM1 COL11A1 CELSR2 ATXN7L2 CDC14A GPSM2 SLC25A24 EXTL2 SORT1 AGL DPH5 SNX7
Column: 1479-7364-3-3-221-S3.PDF-20-DPYD

Genes (18): LAMTOR5 OVGP1 KCNA2 KCNC4 AHCYL1 TMIGD3 WDR77 KCNA3 AMPD2 GNAI3 GSTM5 CHI3L2 CYB561D1 CSF1 ATP5PB RBM15 GPR61 GSTM1
Column: 1479-7364-3-3-221-S3.PDF-21-ATXN7L2

Genes (18): DCLRE1B RSBN1 OLFML3 PTPN22 PPM1J RHOC TRIM33 HIPK1 WNT2B MAGI3 ADORA3 KCND3 PHTF1 ST7L AP4B1 MOV10 TMIGD3 SLC16A1
Column: 1479-7364-3-3-221-S3.PDF-22-AD026

Genes (22): GJA5 TXNIP GDAP2 NHLH2 PIAS3 IGSF3 CD58 ATP1A1 NRAS CD2 CHD1L TSPAN2 POLR3C PDZK1 BCL9 CD101 MAN1A2 PRKAB2 RNF115 ACP6 VTCN1 TTF2
Column: 1479-7364-3-3-221-S3.PDF-23-FLJ37099

Genes (16): H2AC18 MCL1 H3C14 MRPS21 ANP32E VPS45 GOLPH3L CTSK PLEKHO1 ENSA SF3B4 H4C14 CTSS CA14 BOLA1 OTUD7B
Column: 1479-7364-3-3-221-S3.PDF-24-HIST2H3C

Genes (18): PI4KB SNX27 CDC42SE1 PSMD4 LYSMD1 SETDB1 SCNM1 PIP5K1A PRUNE1 CELF3 ANXA9 TUFT1 ARNT CERS2 MLLT11 CGN PSMB4 POGZ
Column: 1479-7364-3-3-221-S3.PDF-25-ARNT

Genes (18): SPRR2A RORC S100A6 SPRR1A CREB3L4 S100A2 S100A12 TDRKH SNAPIN SLC27A3 NPR1 IVL S100A10 SPRR4 CRTC2 PGLYRP4 THEM4 S100A4
Column: 1479-7364-3-3-221-S3.PDF-26-TDRKH

Genes (19): LTAP1 LENEP PMVK KCNN3 UBE2Q1 ADAR TPM3 SHC1 IL6R RAB13 UBAP2L JTB FLAD1 CREB3L4 PYGO2 HAX1 PBXIP1 CKS1B ZBTB7B
Column: 1479-7364-3-3-221-S3.PDF-27-CREB3L4

Genes (15): EFNA3 EFNA4 ADAM15 SCAMP3 TRIM46 THBS3 DPM3 MTX1 ENTREP3 FDPS KRTCAP2 GBA1 EFNA1 CLK2 MUC1
Column: 1479-7364-3-3-221-S3.PDF-28-ADAM15

Genes (12): DAP3 PAQR6 LAMTOR2 MEF2D TSACC SMG5 ARHGEF2 CCT3 LMNA UBQLN4 SYT11 RIT1
Column: 1479-7364-3-3-221-S3.PDF-29-RUSC1

Genes (23): ETV3 CD1C IGSF8 CRABP2 PEA15 DUSP23 PIGM AIM2 SH2D2A KIRREL1 TAGLN2 CD84 SLAMF8 BCAN IQGAP3 HDGF MRPL24 KCNJ9 METTL25B COPA KCNJ10 CASQ1 DCAF8
Column: 1479-7364-3-3-221-S3.PDF-30-MEF2D

Genes (16): SLAMF1 APOA2 PPOX LY9 F11R NECTIN4 KLHDC9 PFDN2 SLAMF7 USP21 NIT1 USF1 FCGR3A DEDD ADAMTS4 HSPA6
Column: 1479-7364-3-3-221-S3.PDF-31-SLAMF1

Genes (19): NUF2 HSD17B7 POU2F1 XCL2 UAP1 RXRG NOS1AP CD247 OLFML2B MPZL1 RCSD1 ILDR2 POGK PBX1 CREG1 MGST3 TADA1 ADCY10 LMX1A
Column: 1479-7364-3-3-221-S3.PDF-32-ATF6

Genes (25): SUCO METTL13 FAM20B FMO4 FMO1 RABGAP1L SELL PRRC2C KIAA0040 RASAL2 XCL1 SCYL3 COP1 BLZF1 RALGPS2 PRDX6 PRRX1 TNFSF4 PIGC ATP1B1 ZBTB37 MRPS14 F5 DNM3 VAMP4
Column: 1479-7364-3-3-221-S3.PDF-33-XCL1

Genes (22): LHX4 SMG7 NMNAT2 DHX9 TOR3A TDRD5 NPHS2 QSOX1 RGS16 IER5 TOR1AIP1 STX6 NPL ACBD6 MR1 RGS8 SOAT1 GLUL ABL2 CACNA1E RGL1 RNASEL
Column: 1479-7364-3-3-221-S3.PDF-34-FAM20B

Genes (22): ZNF281 TSEN15 PKP1 CACNA1S B3GALT2 ATP6V1G3 RGS1 EDEM3 RO60 RNF2 IVNS1ABP GLRX2 ARPC5 TMEM9 ODR4 CFH RGS2 LHX9 DENND1B C1orf21 CDC73 CFHR4
Column: 1479-7364-3-3-221-S3.PDF-35-RGL1

Genes (20): PPP1R12B PTPN7 SNRPE TNNT2 TMEM183A KLHL12 RABIF ETNK2 UBE2T KDM5B CYB5R1 RNPEP ADIPOR1 CSRP1 FMOD GPR37L1 LAX1 ARL8A ATP2B4 PHLDA3
Column: 1479-7364-3-3-221-S3.PDF-36-PKP1

Genes (21): MAPKAPK2 FCAMR MDM4 RBBP5 CD55 IL20 PFKFB2 NUCKS1 FCMR C4BPB SLC41A1 PIK3C2B RASSF5 CDK18 PLXNA2 PLEKHA6 DSTYK NUAK2 IL19 CNTN2 DYRK3
Column: 1479-7364-3-3-221-S3.PDF-37-PLEKHA6

Genes (15): PPP2R5A NEK2 TRAF3IP3 PLXNA2 ATF3 TRAF5 PROX1 PTPN14 NSL1 BATF3 KCNH1 RCOR3 G0S2 RPS6KC1 SMYD2
Column: 1479-7364-3-3-221-S3.PDF-38-PLXNA2

Genes (17): CAPN2 TP53BP2 DUSP10 KCTD3 TGFB2 DEGS1 RAB3GAP2 ENAH KCNK2 USH2A BPNT1 PYCR2 LYPLAL1 RRP15 CENPF NVL SRP9
Column: 1479-7364-3-3-221-S3.PDF-39-CENPF

Genes (19): RHOU COQ8A C1orf35 WNT3A RAB4A H3-3A OBSCN LEFTY2 TRIM17 ITPKB TRIM11 H2AC25 PSEN2 H2BC26 GJC2 WNT9A MRPL55 CDC42BPA GUK1
Column: 1479-7364-3-3-221-S3.PDF-40-PYCR2

Genes (18): DISC1 TSNAX NID1 TTC13 ARV1 GPR137B RAB4A LGALS8 ERO1B TBCE AGT GNG4 GGPS1 EDARADD ABCB10 IRF2BP2 TAF5L GNPAT
Column: 1479-7364-3-3-221-S3.PDF-41-RAB4A

Genes (21): EXO1 MTR ZNF695 OR2L13 ZNF124 ZNF496 COX20 HNRNPU FH OPN3 AHCTF1 DESI2 NLRP3 RYR2 CHML AKT3 TFB2M ACTN2 ZBTB18 KMO LGALS8
Column: 1479-7364-3-3-221-S3.PDF-42-LGALS8

Genes (13): EIPR1 RNASEH1 TMEM18 ADAM17 TRAPPC12 OR2L13 RSAD2 YWHAQ ASAP2 SOX11 ITGB1BP1 ID2 ACP1
Column: 1479-7364-3-3-221-S3.PDF-43-OR2L13

Genes (15): KLF11 RDH14 ODC1 TRIB2 GRHL1 YWHAQ KCNF1 VSNL1 GREB1 SLC66A3 SMC6 LPIN1 HPCAL1 OSR1 RRM2
Column: 1479-7364-3-3-221-S3.PDF-44-YWHAQ

Genes (22): NCOA1 OTOF APOB SELENOI GDF7 SLC35F6 HADHB CENPA SF3B6 POMC ASXL2 HADHA ADCY3 MATN3 FKBP1B DPYSL5 RAB10 DNAJC27 DNMT3A KIF3C DTNB ITSN2
Column: 1479-7364-3-3-221-S3.PDF-45-WDR35

Genes (16): ZNF513 CAD PREB EIF2B4 TRIM54 ABHD1 IFT172 GTF3C2 KHK SLC30A3 CGREF1 NRBP1 MPV17 KRTCAP3 SNX17 ATRAID
Column: 1479-7364-3-3-221-S3.PDF-46-MAPRE3

Genes (16): ALK RBKS PPP1CB LBH MEMO1 YPEL5 BABAM2 GPN1 MRPL33 LCLAT1 SPAST FOSL2 SLC4A1AP ZNF512 SRD5A2 LTBP1
Column: 1479-7364-3-3-221-S3.PDF-47-GCKR

Genes (20): PRKD3 NDUFAF7 GALM KCNG3 VIT SRSF7 DHX57 ZFP36L2 COX7A2L MAP4K3 FEZ2 CRIM1 HAAO EML4 ATL2 MORN2 CDC42EP3 CEBPZ QPCT EIF2AK2
Column: 1479-7364-3-3-221-S3.PDF-48-DKFZP564F0522

Genes (19): FBXO11 MSH6 EPAS1 LHCGR SOCS5 ABCG8 THADA PLEKHH2 NRXN1 MSH2 PPM1B MCFD2 CALM2 FSHR PIGF PRKCE RHOQ ZFP36L2 FOXN2
Column: 1479-7364-3-3-221-S3.PDF-49-ZFP36L2

Genes (17): RPS27A PEX13 VRK2 SANBR PSME4 SPTBN1 XPO1 REL RTN4 EFEMP1 ASB3 MDH1 EHBP1 FANCL MTIF2 PNPT1 COMMD1
Column: 1479-7364-3-3-221-S3.PDF-50-NRXN1

Genes (17): ANXA4 SPRED2 ACTR2 UGP2 LGALSL GFPT1 PELI1 SLC1A4 PLEK ANTXR1 PPP3R1 AAK1 SNRNP27 NFU1 RAB1A APLF CEP68
Column: 1479-7364-3-3-221-S3.PDF-51-UGP2

Genes (17): ATP6V1B1 CCT7 SFXN5 NAGK TEX261 EGR4 RAB11FIP5 PRADC1 ZNF638 PCBP1 SNRPG SMYD5 DUSP11 MPHOSPH10 STAMBP TGFA EMX1
Column: 1479-7364-3-3-221-S3.PDF-52-MAD

Genes (17): HTRA2 AUP1 MRPL19 RTKN WBP1 POLE4 DCTN1 LOXL3 INO80B TACR1 GCFC2 DOK1 MTHFD2 SUCLG1 PCGF1 DQX1 TLX2
Column: 1479-7364-3-3-221-S3.PDF-53-LOC388962

Genes (19): VAMP5 MAT2A MRPL35 KDM3A IMMT CD8A USP39 ELMOD3 VAMP8 RNF103 RPIA TGOLN2 EIF2AK3 KCMF1 ST3GAL5 POLR1A ATOH8 GNLY CD8B
Column: 1479-7364-3-3-221-S3.PDF-54-KCMF1

Genes (13): SEMA4C KCNIP3 FAHD2A CIAO1 ZNF514 CNNM3 ARID5A CNNM4 COX5B ITPRIPL1 LMAN2L MAL DUSP2
Column: 1479-7364-3-3-221-S3.PDF-55-MAL

Genes (24): TBC1D8 IL1R2 LIPT1 MAP4K4 NPAS2 UNC50 SLC9A2 MRPL30 REV1 CNOT11 PDCL3 ACTR1B ZAP70 MGAT4A EIF5B AFF3 GPR45 C2orf15 TXNDC9 RPL31 TGFBRAP1 INPP4A TSGA10 RNF149
Column: 1479-7364-3-3-221-S3.PDF-56-ACTR1B

Genes (20): IL1B PAX8 TTL ANAPC1 LIMS1 SOWAHC ZC3H8 BCL2L11 EDAR LIMS3 SLC20A1 PSD4 SEPTIN10 TGFBRAP1 MERTK CHCHD5 BUB1 UXS1 NPHP1 ST6GAL2
Column: 1479-7364-3-3-221-S3.PDF-57-TGFBRAP1

Genes (21): EN1 INHBB PTPN4 PROC TSN EPB41L5 ACTR3 ERCC3 NIFK MAP3K2 GYPC RALB CLASP1 SLC35F5 FOXD4L1 GPR17 RABL2A TFCP2L1 SCTR DPP10 CNTNAP5
Column: 1479-7364-3-3-221-S3.PDF-58-CBWD2

Genes (16): UGGT1 GPR148 UBXN4 HS6ST1 SAP130 POLR2D IMP4 WDR33 MCM6 CXCR4 R3HDM1 PTPN18 MGAT5 CFC1 PLEKHB2 CCNT2
Column: 1479-7364-3-3-221-S3.PDF-59-MGC5391

Genes (18): WDSUB1 EPC2 PKP4 NMI GPD2 NR4A2 ZEB2 ARL5A CYTIP MARCHF7 ARHGAP15 ACVR2A KCNJ3 RND3 FMNL2 ACVR1 ORC4 QTMAN
Column: 1479-7364-3-3-221-S3.PDF-60-LOC339745

Genes (19): TBR1 SCN9A METAP1D DPP4 METTL5 CERS6 RBMS1 B3GALT1 TANK LY75 ITGA6 TLK1 DYNC1I2 LRP2 IFIH1 SCN2A GORASP2 FAP DHRS9
Column: 1479-7364-3-3-221-S3.PDF-61-AXOT

Genes (27): SCRN3 AGPS WIPF1 ATF2 GPR155 ITGAV ZC3H15 OSGEPL1 LNPK ORMDL1 RAPGEF4 PDK1 FAM171B ZSWIM2 DNAJC10 OLA1 PLEKHA3 HOXD3 UBE2E3 SP3 NFE2L2 NCKAP1 SLC40A1 CHN1 FRZB HOXD10 NUP35
Column: 1479-7364-3-3-221-S3.PDF-62-PDK1

Genes (27): STRADB SGO2 STK17B ORC2 FAM117B CASP8 MSTN CAVIN2 ALS2 MARS2 PPIL3 BOLL MOB4 STAT1 CFLAR BMPR2 CLK1 HSPE1 NIF3L1 BZW1 TMEM237 TRAK2 SATB2 HIBCH GTF3C3 HSPD1 SUMO1
Column: 1479-7364-3-3-221-S3.PDF-63-ORMDL1

Genes (27): MAP2 ABCA12 FASTKD2 LANCL1 SPAG16 CARF SMARCAL1 IGFBP5 RPL37A CD28 CREB1 EEF1B2 ICOS IDH1 NDUFS1 ATIC IKZF2 PIKFYVE CPS1 PTH2R ABI2 CTLA4 IGFBP2 ADAM23 KLF7 FZD5 XRCC5
Column: 1479-7364-3-3-221-S3.PDF-64-ALS2CR8

Genes (17): TTLL4 CNPPD1 TUBA4A TUBA4B VIL1 RETREG2 CTDSP1 TMBIM1 ABCB6 GLB1L USP37 BCS1L CRYBA2 PNKD WNT10A STK16 RNF25
Column: 1479-7364-3-3-221-S3.PDF-65-IGFBP5

Genes (18): MFF CHPF DES ASIC4 FBXO36 INHA SERPINE2 CUL3 EPHA4 IRS1 COL4A3 DNER DNPEP SPEG AGFG1 WDFY1 GMPPA FARSB
Column: 1479-7364-3-3-221-S3.PDF-66-DNAJB2

Genes (19): ECEL1 COPS7B NMUR1 PTMA SP140 PSMD1 EIF4E2 GPR55 ATG16L1 SP110 ITM2C TIGD1 CHRND SLC16A14 NUCLEOLIN SP100 EFHD1 HTR2B GIGYF2
Column: 1479-7364-3-3-221-S3.PDF-67-FBXO36

Genes (19): DRC11 AGAP1 ACKR3 RAMP1 ASB1 OTOS ARL4C SCLY PER2 UBE2F DGKD RAB17 GBX2 IFT54 HES6 ATG16L1 UGT1A6 LRRFIP1 NDUFA10
Column: 1479-7364-3-3-221-S3.PDF-68-APG16L

Genes (12): PPP1R7 AGXT STK25 HDLBP CAPN10 SEPTIN2 GPC1 RNPEPL1 PASK ANKMY1 BOK GPR35
Column: 1479-7364-3-3-221-S3.PDF-69-GPC1

Genes (15): ATG4B NEU4 SETMAR LRRN1 CHL1 THAP4 ING5 SUMF1 DTYMK GAL3ST2 IL5RA ITPR1 BHLHE40 TRNT1 CNTN4
Column: 1479-7364-3-3-221-S3.PDF-70-APG4B

Genes (21): PPARG RAD18 MKRN2 VHL SYN2 RAF1 TSEN2 SEC13 ATG7 CRELD1 EDEM1 FANCD2 JAGN1 OGG1 ATP2B2 IL17RC GRM7 TADA3 BRPF1 VGLL4 SRGAP2
Column: 1479-7364-3-3-221-S3.PDF-71-ARL10C

Genes (20): PLCL2 DAZL MRPS25 XPC BTD ANKRD28 RAF1 RFTN1 SH3BP5 HACL1 LSM3 WNT7A FGD5 SLC6A6 NUP210 CHCHD4 GALNT15 CAPN7 HDAC11 TBC1D5
Column: 1479-7364-3-3-221-S3.PDF-72-RAF1

Genes (26): PDCD6IP CMTM8 OSBPL10 CCR4 UBE2E1 RAB5A KCNH8 NKIRAS1 CRTAP NR1D2 MLH1 UBE2E2 DYNC1LI1 TBC1D5 KAT2B TGFBR2 AZI2 RPL15 SGO1 CMTM7 SATB1 GLB1 FBXL2 NGLY1 GPD1L UBP1
Column: 1479-7364-3-3-221-S3.PDF-73-TBC1D5

Genes (12): PLCD1 ACAA1 ITGA9 OSR1 LRRFIP2 ACVR2B EPM2AIP1 XYLB CTDSPL MYD88 VILL GOLGA4
Column: 1479-7364-3-3-221-S3.PDF-74-MLH1

Genes (19): CTNNB1 MOBP TTC21A SCN5A VIPR1 ABHD5 CSRNP1 SNRK MYRIP SEC22C RPSA RPL14 GORASP1 KLHL40 ZNF621 SCN11A CCK TRAK1 EIF1B
Column: 1479-7364-3-3-221-S3.PDF-75-ENDOGL1

Genes (21): KIAA1143 CLEC3B ZNF445 ZDHHC3 FYCO1 LZTFL1 CXCR6 ZNF197 SACM1L RTP3 TGM4 ZNF502 EXOSC7 LARS2 CCR1 CCR5 LRRC2 CCRL2 CCR2 ZNF501 ZKSCAN7
Column: 1479-7364-3-3-221-S3.PDF-76-DKFZp313N0621

Genes (18): KLHL18 ZNF589 PRSS50 NME6 KIF9 MAP4 CSPG5 ALS2CL PTPN23 CDC25A DHX30 SMARCC1 MYL3 CAMP PTH1R TMA7 PLXNB1 LRRC2
Column: 1479-7364-3-3-221-S3.PDF-77-LRRC2

Genes (13): UQCRC1 TREX1 ARIH2 P4HTM CELSR3 NCKIPSD SLC25A20 SLC26A6 SHISA5 PFKFB4 COL7A1 PRKAR2A WDR6
Column: 1479-7364-3-3-221-S3.PDF-78-HSPC016

Genes (13): GPX1 BSN DAG1 NICN1 GMPPB APEH RHOA RNF123 USP4 MST1 LAMB2 IMPDH2 AMIGO3
Column: 1479-7364-3-3-221-S3.PDF-79-FLJ10496

Genes (14): CYB561D2 SEMA3F RASSF1 GNAI2 SLC38A3 GNAT1 IFRD2 CACNA2D2 RBM6 HYAL2 RBM5 MST1R UBA7 NPRL2
Column: 1479-7364-3-3-221-S3.PDF-80-GMPPB

Genes (11): CISH HEMK1 MAPKAPK3 PARP3 MANF IQCF2 RBM15B TEX264 RRP9 PCBP4 DOCK3
Column: 1479-7364-3-3-221-S3.PDF-81-HEMK1

Genes (14): ITIH3 PBRM1 BAP1 NEK4 PHF7 MUSTN1 STAB1 TWF2 GLT8D1 TLR9 WDR82 ACY1 NISCH SFMBT1
Column: 1479-7364-3-3-221-S3.PDF-82-DKFZP564O243

Genes (27): TAFA4 PRICKLE2 SUCLG2 CAST RFT1 CEP15 FAM3D ARHGEF3 ARF4 SYNPR ATXN7 APPL1 ACTR8 FHIT LRTM1 ARL6IP5 KCTD6 PSMD6 IL17RD DNASE1L3 LRIG1 RPP14 WNT5A KBTBD8 ABHD6 PRKCD CACNA2D3
Column: 1479-7364-3-3-221-S3.PDF-83-SFMBT1

Genes (23): ALCAM RIOX2 SENP7 CEP97 NSUN3 CBLB CLDND1 CD47 FOXP1 PROK2 CGGBP1 TFG DCBLD2 BBX NIT2 ROBO1 RPL24 LMOD3 GBE1 ARL13B IFT57 CCDC54 CPOX
Column: 1479-7364-3-3-221-S3.PDF-84-UBE1C

Genes (26): IFT57 SIDT1 FBXO40 GAP43 QTRT2 HHLA2 ZDHHC23 TRAT1 HGD CCDC80 GUCA1C DZIP3 ATP6V1A UPK1B HCLS1 DRD3 GCSAM GSK3B RABL3 GTPBP8 PLCXD2 SLC35A5 CCDC191 POGLUT1 ATG3 CD96
Column: 1479-7364-3-3-221-S3.PDF-85-ESRRBL1

Genes (23): SLC12A8 HSPBAP1 CHCHD6 PARP9 SEMA5B WDR5B ITGB5 FAM162A ZNF148 HACD2 IQCB1 SLC49A4 CASR SNX4 MUC13 MYLK UMPS EAF2 KPNA1 SEC22A GOLGB1 PARP14 KALRN
Column: 1479-7364-3-3-221-S3.PDF-86-HCLS1

Genes (18): ACAD9 COPG1 H1-10 MRPL3 IFT122 NEK11 ABTB1 ASTE1 ATP2C1 PLXNA1 CHCHD6 RPN1 CNBP MCM2 GATA2 PIK3R4 MBD4 PODXL2
Column: 1479-7364-3-3-221-S3.PDF-87-CHCHD6

Genes (21): EPHB1 SLCO2A1 SOX14 A4GNT ARMC8 AMOTL2 RBP1 CLSTN2 NCK1 FOXL2 SRPRB STAG1 UBA5 ANAPC13 TOPBP1 NPHP3 PCCB CDV3 RYK NME9 FAIM
Column: 1479-7364-3-3-221-S3.PDF-88-CPNE4

Genes (23): SERP1 GPR171 PXYLP1 MED12L PLSCR4 XRN1 GYG1 ATR SIAH2 CLRN1 P2RY13 PFN2 CPB1 RNF7 MBNL1 HLTF CHST2 GRK7 PLSCR1 ZIC4 RNF13 P2RY14 TRPC1
Column: 1479-7364-3-3-221-S3.PDF-89-SSB4

Genes (18): RAP2B GMPS CCNL1 SHOX2 KCNAB1 SLC33A1 SMC4 IL12A MBNL1 TRIM59 ARHGEF26 SERPINI2 SSR3 TIPARP KPNA4 LXN NMD3 DHX36
Column: 1479-7364-3-3-221-S3.PDF-90-MBNL1

Genes (20): PIK3CA PHC3 GOLIM4 PDCD10 TTC14 FXR1 TBL1XR1 FNDC3B ECT2 SKIL MECOM ZNF639 KCNMB3 ACTRT3 TNFSF10 MYNN EIF5A2 GPR160 ZMAT3 USP13
Column: 1479-7364-3-3-221-S3.PDF-91-SERPINI2

Genes (20): DCUN1D1 MCCC1 EPHB3 LAMP3 MCF2L2 POLR2H THPO YEATS2 ABCF3 DVL3 AP2M1 ECE2 CHRD ALG3 KLHL24 MAGEF1 MAP3K13 EIF4G1 PSMD2 CAMK2N2
Column: 1479-7364-3-3-221-S3.PDF-92-TIM14

Genes (22): ETV5 DNAJB11 RFC4 RPL39L EIF4A2 IL1RAP CLDN16 TRA2B SENP2 OPA1 BCL6 KNG1 IGF2BP2 HES1 ST6GAL1 CLDN1 MASP1 SST FAM43A CRYGS CCDC50 LRRC15
Column: 1479-7364-3-3-221-S3.PDF-93-SENP2

Genes (15): DLG1 NCBP2 MELTF TNK2 LMLN BDH1 PCYT1A MUC4 TFRC NRROS PPP1R2 RPL35A ACAP2 PIGZ FAM43A
Column: 1479-7364-3-3-221-S3.PDF-94-FAM43A

Genes (14): ATP5ME MAEA IDUA CPLX1 TACC3 FGFRL1 SLBP PDE6B ZNF595 CTBP1 ZNF141 DGKQ SLC26A1 MYL5
Column: 1479-7364-3-3-221-S3.PDF-95-ZNF595

Genes (16): SLC75A1 LETM1 RGS12 FGFR3 LRPAP1 HGFAC GRK4 ZBTB49 MXD4 HTT NELFA NSD2 SH3BP2 RNF4 TNIP2 ADD1
Column: 1479-7364-3-3-221-S3.PDF-96-LOC92305

Genes (21): SORCS2 EVC2 HTRA3 NSG1 JAKMIP1 BLOC1S4 WDR1 CPEB2 WFS1 MRFAP1L1 AFAP1 ACOX3 ABLIM2 S100P CRMP1 BOD1L1 GRPEL1 SH3TC1 DRD5 STX18 CLNK
Column: 1479-7364-3-3-221-S3.PDF-97-D4S234E

Genes (12): PI4K2B QDPR SEPSECS ANAPC4 STIM2 DHX15 MED28 KCNIP4 CD38 LCORL RBPJ FBXL5
Column: 1479-7364-3-3-221-S3.PDF-98-CPEB2

Genes (21): RFC1 UBE2K UGDH GABRA2 KLF3 WDR19 PGM2 PHOX2B STIM2 RHOH GNPDA2 LIAS PCDH7 COMMD8 TMEM33 ARAP2 RPL9 TLR1 PDS5A CHRNA9 APBB2
Column: 1479-7364-3-3-221-S3.PDF-99-STIM2

Genes (20): CHIC2 TXK ATP10D TEC USP46 OCIAD2 EXOC1 SLC10A4 SCFD2 POLR2B PPAT FIP1L1 CEP135 RASL11B KIT SGCB OCIAD1 CLOCK PAICS NFXL1
Column: 1479-7364-3-3-221-S3.PDF-100-COMMD8

Genes (27): SCARB2 DCK MOB1B RCHY1 STAP1 THAP6 ADGRL3 EREG IGFBP7 STBD1 CDKL2 CCNG2 SEPTIN11 PF4V1 HTN1 GRSF1 HTN3 AREG NOA1 CCNI ALB CNOT6L USO1 JCHAIN ANKRD17 CXCL9 TMPRSS11E
Column: 1479-7364-3-3-221-S3.PDF-101-C4orf14

Genes (18): HNRNPDL BMP3 CDS1 HSD17B11 ABCG2 MAPK10 ARHGAP24 HNRNPD ANTXR2 RASGEF1B NKX6-1 HPSE MRPS18C SPARCL1 FRAS1 BMP2K COQ2 MRPL1
Column: 1479-7364-3-3-221-S3.PDF-102-MRPL1

Genes (19): METAP1 SLC39A8 RAP1GDS1 TIGD2 DAPP1 PPP3CA TRMT10A EIF4E H2AZ1 TSPAN5 UNC5C MANBA PDLIM5 NFKB1 UBE2D3 NAP1L5 SNCA DDIT4L ADH5
Column: 1479-7364-3-3-221-S3.PDF-103-NAP1L5

Genes (19): LEF1 AIMP1 ELOVL6 CAMK2D CXXC4 UBE2D3 PITX2 COL25A1 TIFA CENPE SEC24B ANK2 PAPSS1 HADH CASP6 NEUROG2 RPL34 CYP2U1 PLA2G12A
Column: 1479-7364-3-3-221-S3.PDF-104-UBE2D3

Genes (13): EXOSC9 PGRMC2 INTU IL2 TRPC3 PDE5A PLK4 SPRY1 PRSS12 CCNA2 NDST3 SEC24D MAD2L1
Column: 1479-7364-3-3-221-S3.PDF-105-CAMK2D

Genes (20): PCDH10 ELF2 POU4F2 NR3C2 RAB33B SCOC PCDH18 NOCT HHIP INPP4B TMEM184C IL15 ABCE1 ANAPC10 OTUD4 GYPA TTC29 SETD7 MAML3 USP38
Column: 1479-7364-3-3-221-S3.PDF-106-LOC132321

Genes (16): LRAT ARFIP1 MAB21L2 TMEM131L ETFDH DCHS2 GATB PDGFC TLR2 PPID GRIA2 CTSO LRBA SFRP2 NR3C2 GUCY1B1
Column: 1479-7364-3-3-221-S3.PDF-107-NR3C2

Genes (17): SH3RF1 FBXO8 ASB5 KLHL2 CLCN3 HMGB2 NPY5R ING2 WDR17 HAND2 SAP30 HPGD NPY1R CARF MSMO1 GALNT7 MARCHF1
Column: 1479-7364-3-3-221-S3.PDF-108-NPY1R

Genes (15): SDHA SORBS2 IRF2 FRG1 SLC25A4 EXOC3 CYP4V2 SNX25 AHRR PDCD6 CENPU ACSL1 ANKRD37 TLR3 CASP3
Column: 1479-7364-3-3-221-S3.PDF-109-MGC10198

Genes (9): EXOC3 TPPP SLC9A3 NKD2 SLC12A7 SLC6A3 TERT CLPTM1L BRD9
Column: 1479-7364-3-3-221-S3.PDF-110-SEC6L1

Genes (18): TRIO NSUN2 CDH18 ANKH IRX4 CCT5 ZNF622 TENT4A NDUFS6 MRPL36 IRX2 DROSHA CDH12 SRD5A1 CDH6 DNAH5 DAP MTRR
Column: 1479-7364-3-3-221-S3.PDF-111-FLJ12443

Genes (12): PRLR PDZD2 SLC45A2 TARS1 RAI14 GOLPH3 RAD1 IL7R AMACR SKP2 RXFP3 ZFR
Column: 1479-7364-3-3-221-S3.PDF-112-RNASE3L

Genes (22): PAIP1 NUP155 TTC33 PTGER4 FBXO4 PARP8 DAB2 ITGA2 OXCT1 FYB1 NDUFS4 ESM1 ARL15 C6 C7 CCL28 MOCS2 FST NNT NIPBL MRPS30 ITGA1
Column: 1479-7364-3-3-221-S3.PDF-113-FLJ30596

Genes (20): GZMK GZMA MTREX CENPK DHX29 ESM1 IPO11 UNG DIMT1 PLPP1 SGTB PLK2 CWC27 DDX4 TRIM23 IL6ST NLN KIF2A ADAMTS6 ERCC8
Column: 1479-7364-3-3-221-S3.PDF-114-ESM1

Genes (26): SMN1 SERF1A MCCC2 FOXD1 ENC1 CD180 ERBIN GFM2 BTF3 MRPS27 CENPH CCNB1 PIK3R1 GCNT4 HMGCR PTCD2 CDK7 OCLN MAP1B SLC30A5 ANKRA2 CCDC125 SGTB TNPO1 RAD17 HEXB
Column: 1479-7364-3-3-221-S3.PDF-115-SGTB

Genes (28): OTP SSBP2 AGGF1 F2RL1 HOMER1 DHFR CERT1 SERINC5 ATG10 AP3B1 HAPLN1 XRCC4 S100Z TENT2 SPZ1 ZFYVE16 SCAMP1 POLK MSH3 TBCA LHFPL2 ZCCHC9 ZBED3 PDE8B CMYA5 VCAN THBS4 FAM151B
Column: 1479-7364-3-3-221-S3.PDF-116-POLK

Genes (15): COX7C RHOBTB3 ARRDC3 MCTP1 CAST NR2F1 RASA1 CETN3 ELL2 ADGRV1 SLF1 CCNH GLRX ERAP2 POLR3G
Column: 1479-7364-3-3-221-S3.PDF-117-COX7C

Genes (22): RIOK2 STARD4 EPB41L4A REEP5 CAMK4 RGMB SRP19 YTHDC2 NREP EFNA5 MAN2A1 MCC TSLP CHD1 PJA2 WDR36 FAM174A SLCO4C1 DCP2 FBXL17 TRIM36 ST8SIA4
Column: 1479-7364-3-3-221-S3.PDF-118-FLJ39485

Genes (19): TMED7 GRAMD2B RAPGEF6 KIF3A AP3S1 SHROOM1 ATG12 SLC22A4 IL5 SLC12A2 LMNB1 IRF1 FEM1C MARCHF3 DMXL1 SEMA6A AFF4 TNFAIP8 SNX24
Column: 1479-7364-3-3-221-S3.PDF-119-PGGT1B

Genes (25): TXNDC15 AFF4 PKD2L2 HNRNPA0 HSPA4 MACROH2A1 JADE2 SKP1 SAR1B TGFBI CXCL14 VDAC1 PCBD2 PPP2CA C5orf15 TCF7 WNT8A FAM13B UBE2B BRD8 CAMLG DCANP1 KLHL3 PITX1 CATSPER3
Column: 1479-7364-3-3-221-S3.PDF-120-AF5Q31

Genes (18): FAM53C KDM3B REEP2 SLC4A9 HBEGF SIL1 UBE2D2 GFRA3 CDC25C PFDN1 SLC23A1 ETF1 CYSTM1 PURA EGR1 CXXC5 PAIP2 HSPA9
Column: 1479-7364-3-3-221-S3.PDF-121-BRD8

Genes (22): CD14 PCDHA6 NDUFA2 ANKHD1 PCDHA12 EIF4EBP3 PCDHGC3 ZMAT2 HDAC3 PCDHA4 PCDHA9 PCDHGB7 FCHSD1 DIAPH1 APBB3 ARAP3 SLC35A4 PCDHGA11 HARS1 PCDHGA12 TAF7 PCDHGA8
Column: 1479-7364-3-3-221-S3.PDF-122-ANKHD1

Genes (21): PPP2R2B PCDH12 SH3RF2 GRPEL2 IL17B LARS1 FBXO38 CSNK1A1 NR3C1 PCDH1 TCERG1 STK32A GNPDA1 ARHGAP26 SPRY4 NDFIP1 RNF14 FGF1 DELE1 ABLIM3 YIPF5
Column: 1479-7364-3-3-221-S3.PDF-123-ARAP3

Genes (29): ITK ANXA6 GPX3 MYOZ3 TIGD6 CDX1 ADAM19 SLC36A1 DCTN4 SLC36A3 PPARGC1B CSF1R RPS14 GLRA1 ATOX1 G3BP1 ZNF300 CAMK2A LSM11 HAVCR2 CYFIP2 SLC26A2 FAT2 MFAP3 CNOT8 CD74 PDGFRB MRPL22 GM2A
Column: 1479-7364-3-3-221-S3.PDF-124-CSNK1A1

Genes (21): FGF18 GABRA1 NKX2-5 PTTG1 PANK3 FBXW11 RPL26L1 ATP6V0E1 KCNIP1 HMMR STK10 WWC1 MAT2B ADRA1B IL12B DUSP1 NPM1 LCP2 RARS1 EBF1 SLU7
Column: 1479-7364-3-3-221-S3.PDF-125-LSM11

Genes (18): UIMC1 HRH2 NKX2-5 CPEB4 THOC3 NOP16 FGFR4 ARL10 FAM153A TSPAN17 CLTB BOD1 NSD1 SNCB MSX2 SFXN1 STC2 RNF44
Column: 1479-7364-3-3-221-S3.PDF-126-NKX2-5

Genes (19): RAB24 PRELID1 GRK6 HNRNPH1 GRM6 HNRNPAB MXD3 RUFY1 CLK4 MAML1 TMED9 RGS14 PDLIM7 NSD1 FAM153A F12 ZNF354C LTC4S SLC34A1
Column: 1479-7364-3-3-221-S3.PDF-127-NSD1

Genes (16): SERPINB1 FOXQ1 MGAT1 RACK1 TRIM41 RNF130 FLT4 DUSP22 TRIM52 MGAT4B TRIM7 IRF4 MAPK9 WRNIP1 GMDS SQSTM1
Column: 1479-7364-3-3-221-S3.PDF-128-LTC4S

Genes (22): NQO2 SSR1 CAGE1 LYRM4 SNRNP48 PXDC1 PRP4K ECI2 DSP EEF1E1 TXNDC5 TUBB BPHL SLC35B3 GCNT2 SERPINB9 NRN1 BMP6 RREB1 LY86 CDYL TMEM14B
Column: 1479-7364-3-3-221-S3.PDF-129-SERPINB9

Genes (21): E2F3 RANBP9 DCDC2 RBM24 ALDH5A1 TMEM14B ATXN1 NOL7 TPMT DEK ADTRP SOX4 TBC1D7 SIRT5 CD83 NHLRC1 HIVEP1 MYLIP GFOD1 RNF144B EDN1
Column: 1479-7364-3-3-221-S3.PDF-130-TMEM14B

Genes (22): SLC17A2 H2BC5 H2BC11 ZNF322 HFE BTN2A1 RIPOR2 H2AC13 BTN1A1 BTN2A2 ZNF184 H1-3 HMGN4 BTN3A2 BTN3A1 H2AC11 H1-2 BTN3A3 H1-1 H2AC6 SLC17A4 C6orf62
Column: 1479-7364-3-3-221-S3.PDF-131-THEM2

Genes (24): GPX5 H3C11 TRIM15 RPP21 PRR3 ABCF1 MRPS18B MOG H2BC13 HLA-G H2BC17 ZSCAN31 GABBR1 RNF39 TRIM26 TRIM39 H1-5 H2AC17 POLR1H ZKSCAN8 SCAND3 ZSCAN12 ZKSCAN4 ZKSCAN3
Column: 1479-7364-3-3-221-S3.PDF-132-HIST1H2BL

Genes (15): DDR1 FLOT1 MICA IER3 C6orf136 DHX16 HLA-C POU5F1 TUBB SFTA2 NRM CCHCR1 PSORS1C1 HLA-B PSORS1C2
Column: 1479-7364-3-3-221-S3.PDF-133-PPP1R10

Genes (23): AIF1 EHMT2 HSPA1B HSPA1L MSH5 C6orf47 LTA BAG6 LY6G6C PRRC2A GPANK1 CLIC1 ATP6V1G2 VARS2 SLC44A4 ABHD16A MICB LST1 DDAH2 APOM LTB NEU1 TNF
Column: 1479-7364-3-3-221-S3.PDF-134-HCP5

Paper: PMC2742312 (part 1 of 3)
